Paper: PMC11349633
Source: Rummagene, which extracts columns of genes from supplementary tables. Genes are given as human symbols even where the study used another organism, and not in the table's order.

Column: DataSheet1.pdf-1-Transmembrane
Genes (17): CD244, CD274, CD40, CD5, CD6, CD8A, CDCP1, IL10RA, IL10RB, IL15RA, IL20RA, IL22RA1, IL2RB, LIFR, SLAMF1, TNFRSF11B, TNFRSF9
